Paper: PMC11157670
Gene lists read by software from the paper's tables and supplementary files (Rummagene). Names were converted to human gene symbols, whatever the organism studied; row order is not kept.

Column: Supplementary_Data.pdf-0-Disulfidptosis-related_gene
Genes (9): SLC3A2, NDUFA11, SLC7A11, OXSM, NCKAP1, RPN1, LRPPRC, NDUFS1, NUBPL

Column: Supplementary_Data.pdf-1-NDUFA11
Genes (8): GYS1, NCKAP1, OXSM, LRPPRC, NDUFS1, NUBPL, NDUFA11, SLC7A11
